Paper: PMC3026908
Source: Rummagene, which extracts columns of genes from supplementary tables. Genes are given as human symbols even where the study used another organism, and not in the table's order.

Column: v1.xml-Table_1-Gene
Genes (9): ADH1A, ADH1B, ADH1C, ADH4, ADH5, ADH6, ADH7, ALDH1A1, ALDH2
